Paper: PMC11267436
Gene lists read by software from the paper's tables and supplementary files (Rummagene). Names were converted to human gene symbols, whatever the organism studied; row order is not kept.

Column: Supplementary_Data1.xlsx-WGCNA_Modules-black
Genes (231): A2M, ABRACL, ACTR3, AFDN, AK2, ALDH1B1, ALG5, AMY1A, AMY2A, ANXA3, APH1A, ARPC5, ATP11B, ATP11C, ATP1B3, AZIN1, BOLA2, BUB3, CAST, CCT6A, CCT8, CCZ1B, CDC42, CDKN1B, CHMP4C, CKAP2, CLK1, CMPK1, CNBP, CNIH4, COX7B, CPNE8, CUL4A, CYP51A1, CYRIB, DAAM1, DDAH1, DDX17, DEF8, DSTN, DUSP6, ECHDC1, EDF1, EEIG2, EFHC2, EIF1AX, EIF3A, EIF3F, EIF3M, ERGIC2, ETS1, EXOSC3, F11R, FAM133B, FAM162A, FAM89A, FH, FKBP3, FTH1, FYTTD1, FZD6, G3BP1, GDI2, GET1, GLRX2, GNA11, GNA13, GOLGB1, H3-3A, HAT1, HEBP2, HIGD1A, HK2, HMGB1, HMGB2, HNRNPC, HNRNPUL1, HSPA1A, IER3IP1, IFI27L2, IFRD1, IFT74, INTS8, KDSR, KLF13, KLHL24, KTN1, LAMB1, LARP4, LCOR, LGALS3, LGALS8, LUC7L3, MAK16, MAP1B, MBNL2, MCTS1, ME1, MEX3C, MFF, MIMS2, MINDY3, MMP1, MRPL48, MRPS21, MTDH, MTF2, MTRR, MYO10, MYO1B, MZT1, NAE1, NARS1, NCSTN, NEBL, NEDD9, NFIC, NMI, NOP58, NUCB2, NXT2, OFD1, OSTC, P4HA1, PABPC1, PAPSS1, PEBP1, PERP, PGRMC2, PHIP, PIAS4, PKN2, PMAIP1, POLR2J3, PPCS, PPIA, PPP2CB, PRADC1, PRCP, PRKAR1A, PRPS2, PSIP1, PSMA3, PSTPIP2, PTGES3, PTMA, PYGL, RAB15, RAB33B, RAD21, RAMAC, RANBP1, RBBP7, RBM34, RBM47, REPIN1, RHOB, RHOQ, RNASEH2B, RPL13, RPL15, RPL19, RPL23, RPL32, RPL36, RPL36A, RPL37, RPL5, RPL9, RPLP1, RPLP2, RPN2, RPS11, RPS18, RPS26, RPS28, RPS3A, RPS4X, RPS7, RTN3, RTN4, RTRAF, SACM1L, SAR1A, SDHAF3, SEPTIN11, SEPTIN4, SEPTIN7, SH3YL1, SLBP, SLC38A2, SLC39A8, SMARCA2, SMARCA5, SPIN4, SS18, SSPN, ST6GALNAC5, SUB1, SUMF2, SUMO2, SYAP1, TAF15, TARS1, TIA1, TMT1A, TNFRSF12A, TPT1, TRAF3IP2, TRMT10C, TSC22D2, TSLIG1, TSLIG3A, TSPAN13, TTC32, TUBA4A, TXNL1, UAP1, UBA6, UFM1, UQCRH, UQCRHL, VHL, WSB1, WSB2, YES1, YIPF4, YY1, ZFP36L1, ZNF146, ZNF521

Column: Supplementary_Data1.xlsx-WGCNA_Modules-brown
Genes (468): ABCC4, ACOT1, ACOT2, ACOT9, ACP7, ACSL3, ACSS1, ADAM17, ADCY3, AFF4, AGAP6, AGL, AGO2, AHI1, AHR, AIRE, AKAP5, AKAP8L, AKR1D1, ALG13, ALPP, AMT, ANG, ANKRD36B, ANO8, AP1G2, AP3M2, ARHGAP33, ARHGEF19, ARHGEF4, ARK2C, ARL16, ARMCX1, ASAP1, ATAD3A, ATG12, ATP6V0D1, ATP6V0E1, B4GALNT4, BCCIP, BLOC1S6, BLZF1, BRD3, BRI3BP, BRK1, C12orf75, C1orf122, C21orf58, CADM4, CAPN12, CARM1, CATSPER2, CCBE1, CCDC167, CD46, CDAN1, CDC25B, CDK10, CEP104, CEP15, CEP19, CFAP418, CFAP74, CHD8, CHMP1A, CHRNA5, CHTF18, CLUH, CMIP, CMKLR2, CNST, COA8, COX19, CRADD, CRCP, CREB1, CREG1, CSF2RA, CSNK1E, CSTB, CTIF, CYB5R5, D2HGDH, DAPP1, DCAKD, DCBLD1, DCLRE1C, DDX39A, DDX47, DDX51, DENND4C, DENR, DFFA, DHRS7, DIAPH2, DIPK1B, DLC1, DMC1, DMD, DNAJB9, DOCK4, DPH3, DPY19L4, DRD4, DTWD2, DUSP19, DUSP22, DYRK2, EBPL, EEF1AKMT3, EID2B, EIF2AK4, EIF3B, EIF5A, ELAVL1, EMP1, ENO3, ETFA, EVI5, EXO5, EXOSC1, FAAP100, FAAP20, FAM111A, FAM161A, FAM3C, FARP1, FASTKD4, FCAR, FGF11, FKBP14, FKTN, FOXK1, FOXO3, GABBR1, GABPB2, GATD1, GCA, GJC1, GLB1, GLIPR1, GLO1, GNL3L, GNPNAT1, GOLGA8B, GOLPH3, GP1BB, GPR137B, GPSM1, GRIPAP1, GRN, GSDMB, GSN, GSTO1, GTF2H5, H2AC6, H2AC8, H2BC12, H2BC8, H3C10, H4C15, H4C8, HACD4, HAUS2, HIPK2, HNRNPA2B1, HNRNPU, HOOK1, HSD17B12, HSD17B7, HTATIP2, ICA1L, IDH1, IFNAR2, IFT122, IFT25, IFTAP, IL10, IL11RA, IL17RD, IL18, ILF3, INIP, INPP5E, INPPL1, ITGAV, JHY, JMJD7-PLA2G4B, KAT2A, KAT6A, KCNH6, KCNS3, KDELR2, KDELR3, KIAA1549, KITLG, KLF9, KLHL5, KLHL8, LACTB, LAMA5, LAMP2, LEP, LGALS1, LILRB1, LITAF, LMOD3, LRRC2, LRRC42, LRRFIP1, LTO1, LXN, LYPLAL1, MAGT1, MAP3K1, MAP3K6, MAP6D1, MAPK8IP3, MAPK9, MBD4, MBD6, MBOAT2, MCM8, MCMDC2, METTL21A, MIGA1, MINDY1, MLLT6, MORF4L2, MPC2, MPHOSPH8, MPST, MRGBP, MRPL20, MRPL36, MRPS16, MSL3, MST1, MTCL2, MTMR12, MTUS1, MYB, MYO18A, MYOF, MZF1, N4BP2, NAA20, NBPF9, NCOR2, NDUFAF4, NFKBIZ, NGRN, NLRP8, NOP56, NOTCH1, NOTCH3, NPIPB13, NPIPB15, NPIPB3, NPIPB9, NRBF2, NRIP3, NSMF, NTAN1, NUBPL, NUCKS1, NUMA1, OCIAD1, OCLN, PACSIN3, PATJ, PBX3, PCBD1, PCDHB9, PCYOX1, PDCD4, PDE4C, PDE7A, PDPR, PDXDC1, PGRMC1, PHAX, PHKA2, PHYH, PILRB, PIM3, PLA2G2D, PLAUR, PLCXD1, PLEKHA1, PLXNB1, PNPLA3, PNPT1, POFUT1, POGLUT1, POLD2, POLR3A, POM121C, PON2, PPA2, PPFIA4, PPFIBP1, PPIE, PPM1B, PPP6R2, PRELID3B, PRKX, PRMT2, PRRC2A, PTGR2, PTGR3, PTS, PTTG1IP, PYROXD2, RAB32, RAB5IF, RAB9A, RALB, RAX2, RBFOX2, RBM14, RBM18, RBM33, REXO2, RGS10, RHBDL2, RIPK2, RND3, RNF13, RNF19A, RPE, RPL7L1, RPRD1A, RPS27L, RRAS2, SAC3D1, SAMD4B, SAP25, SAR1B, SASH1, SEC22C, SELENOS, SEMA3E, SETBP1, SF3B3, SGSM2, SHCBP1, SHPK, SHROOM4, SKAP2, SLC16A12, SLC25A37, SLC25A4, SLC29A1, SLC31A2, SLC35D4, SLC35E1, SLC36A4, SLC44A3, SLC4A5, SLC50A1, SLC66A3, SLX4IP, SMARCA4, SMN1, SMPDL3A, SNAPC1, SNAPC4, SNCA, SPATS2L, SPG7, SPIRE2, SPN, SPPL2A, SPTBN1, SPTLC1, SSTR2, STAT3, STK36, STRIP2, SUGP2, SULT1A1, SUZ12, SYNJ2BP, TACC3, TAF1C, TBC1D15, TBC1D32, TCAF1, TCEAL1, TCF20, TDG, TDP1, TDRD1, TGOLN2, THOC2, THOP1, TIGAR, TIMM23, TJP1, TLCD5, TMEM126A, TMEM126B, TMEM14A, TMEM17, TMEM243, TMEM267, TMEM74B, TMEM91, TNFRSF25, TNFRSF9, TNFSF14, TNFSF15, TNK2, TNPO3, TOP3A, TOP6BL, TPM1, TRAPPC4, TRIB1, TRIM13, TSPO, UBA1, UBE2G2, ULK1, UPF2, USP14, USP36, USP49, VPS41, WASHC1, WDR74, WDR90, WWC1, XPNPEP3, XPOT, XRCC2, XTBD1, YJU2B, YRDC, ZBTB40, ZDHHC14, ZDHHC8, ZFAND6, ZMAT3, ZMIZ2, ZMYND11, ZNF14, ZNF148, ZNF223, ZNF266, ZNF394, ZNF430, ZNF483, ZNF493, ZNF529, ZNF549, ZNF557, ZNF562, ZNF573, ZNF577, ZNF652, ZNF669, ZNF682, ZNF69, ZNF786, ZNF91, ZSWIM8

Column: Supplementary_Data1.xlsx-WGCNA_Modules-green
Genes (377): ABCC3, ACKR3, ACTA2, ACTN1, ACVR1, ADAMTSL2, ADARB1, ADGRA2, ADGRG6, AEBP1, AFG3L2, AHNAK, AMPH, ANGPTL2, ANO1, ANO9, ANOS1, ANTXR1, ANTXR2, APCDD1, ARHGAP23, ARLN, AXL, BGN, BHLHE40, BMP1, BMP4, BOLA2B, C11orf96, C14orf132, C1QTNF5, C1QTNF6, CAMK2N1, CAVIN1, CAVIN3, CCDC28B, CCDC3, CCN1, CCN2, CCN4, CCN5, CD248, CD320, CD99, CDC42EP4, CDC42EP5, CDH11, CDH2, CDKN1A, CDKN2A, CEMIP, CEMIP2, CERCAM, CES1, CHST15, CLEC11A, CLIP3, CMTM3, CNN1, CNN2, COL10A1, COL11A1, COL12A1, COL16A1, COL18A1, COL1A1, COL1A2, COL3A1, COL4A1, COL4A2, COL5A1, COL5A2, COL6A1, COL6A2, COL6A3, COL8A1, COL8A2, COLEC12, COMP, COQ8A, CORIN, CORO7, COX7A1, CPE, CPQ, CPXM1, CPXM2, CRISPLD2, CSTF3, CTSB, CTSK, CYB5R2, CYGB, CYP26A1, DAB2, DACT1, DCN, DDR2, DIO2, DKK3, DLL1, DPYSL3, ECM1, ECM2, EDNRA, EFEMP2, ELL3, ELN, EMILIN1, EML1, ENC1, EVA1A, EXOSC5, FAM117B, FAM184A, FAM20C, FANCG, FAP, FBL, FBLN1, FBLN2, FDCSP, FERMT2, FEZ1, FGD5, FILIP1L, FLNC, FMO1, FMOD, FNDC1, FRMD6, FST, FSTL1, FSTL3, FZD2, GALNT10, GAS1, GAS6, GAS7, GASK1B, GJA1, GJB2, GLIS3, GLT8D2, GPR68, GPX8, GREM1, GRP, GSDME, GTPBP3, HDAC1, HEPH, HEYL, HOPX, HOXB2, HOXB5, HOXB7, HOXC4, HOXC6, HOXC8, HS3ST2, HSD17B6, HSPA12A, HTRA1, IGFBP4, IGFBP5, IGFBP6, IGFL2, IGSF21, INHBB, IRS1, ISLR, ISM1, ITGA11, ITGA5, ITGB5, JAM3, JPH1, KCNMB1, KCTD10, KCTD15, KLK4, KRT10, LAMA4, LAMB2, LAMC1, LAMP5, LEPROT, LMCD1, LOX, LRRC15, LRRC17, LRRC32, LSM4, LUM, MAFB, MARCKSL1, MATN3, METRNL, MFAP5, MGLL, MICOS10, MME, MMP10, MMP11, MMP13, MMP3, MN1, MORN3, MSRB3, MSX1, MTAP, MTPAP, MXRA5, MXRA7, MXRA8, MYL9, MYO1D, NACAD, NDN, NFASC, NFKB2, NKD2, NKX3-2, NMNAT3, NNMT, NOL4, NOX4, NOXO1, NPB, NREP, NT5E, NTM, NTN4, NUAK1, OLFML2A, OLFML2B, OLFML3, OMD, PALLD, PALM, PCDH17, PCDH18, PCOLCE, PCSK5, PDE5A, PDGFB, PDGFC, PDGFRA, PDGFRB, PDGFRL, PDLIM3, PDLIM7, PDPN, PGAM5, PHLDA3, PHLDB1, PLAAT1, PLAT, PLAU, PLCH1, PLIN3, PMEPA1, PODN, POLR1E, POSTN, PPEF1, PPIC, PPP1R3C, PRICKLE2, PRMT3, PRRX1, PRRX2, PRSS23, PRSS3, PTPRD, RAB23, RAB31, RAB3IL1, RARA, RARRES2, RBM38, RCN3, RGS16, RGS4, RIN2, ROR2, RPIA, RPS6KA2, RPUSD3, RRAS, RTL8C, RUNX1, SALL4, SCARF2, SCG5, SERBP1, SERPINE1, SERPINF1, SERPINH1, SFRP2, SFRP4, SH3PXD2A, SHISAL1, SLC22A17, SLC25A22, SLC5A6, SLC7A1, SLIT3, SMAD6, SMOC2, SMYD3, SNAI2, SNAPC3, SORBS1, SPARC, SPOCK1, SPON1, SRPX, SRPX2, SSC5D, STEAP2, STK26, STMN2, STOML2, SUGCT, SULF1, SULF2, SUSD4, SVEP1, SYNDIG1, SYTL2, TARBP1, TBC1D2, TBX2, TCEAL3, TCF4, TENM3, TGFB1I1, TGFB3, TGFBI, THBS1, THBS2, THRA, THY1, TIMP2, TIMP3, TMEM204, TMEM47, TNC, TNFAIP6, TOR3A, TP53I3, TPM2, TPPP3, TPST1, TRO, TSHZ3, TSPAN18, TTC39C, TWIST1, TWSG1, TYSND1, UBA52, VCAN, VEGFC, VXN, WDR86, WFDC1, WLS, WNT5A, ZCCHC24, ZFHX3, ZNF365, ZNF469, ZNF503, ZYX

Column: Supplementary_Data1.xlsx-WGCNA_Modules-magenta
Genes (160): A2ML1, ABCA3, ABCA8, ABHD17C, ACACB, ACKR1, ADCY4, ADGRF5, ADH1A, ADM2, ANGPT2, ANKRD36, AOX1, APLNR, AQP1, ARL4A, BEX4, CALCRL, CAV1, CBLC, CBS, CCL15, CD300LG, CD34, CD36, CD93, CDH5, CDK18, CDO1, CFD, CIDEA, CIDEC, CILP, CLDN11, CLDN3, CLDN5, CLEC14A, CLEC3B, COL15A1, COL17A1, CPA3, CTSG, CX3CR1, CXCL12, CXCL14, DHDH, DNALI1, DUSP1, EBF1, ECRG4, EFEMP1, EGFLAM, EGR1, ELAPOR2, ENG, EPAS1, ESAM, ETS2, F2R, F2RL2, FABP4, FAM110D, FAM241B, FCER1A, FHL1, FOS, FOSB, G0S2, GCNT2, GEM, GJA4, GJB3, GNG11, GNG4, GPRIN2, GPX3, HMGA1, HSPB6, HYAL3, ID1, IL33, ILDR1, JADE3, JMJD4, KCNN4, LAD1, LAMA2, LDB2, LDLRAD3, LEPR, LHFPL6, LIMA1, LRRC8B, LYVE1, LZTS3, MAMDC2, MAN1C1, MESP1, METTL27, MFAP4, MMP23B, MOCOS, MSRA, MTFP1, MYH11, NFE2L3, NOCT, NR2C2AP, NRP1, OAF, OGN, OPRPN, PAMR1, PANX2, PDK4, PFKP, PGBD5, PGM5, PI16, PLA2G2A, PLAC9, PLIN1, PLIN4, PLPP1, PLPP3, PPARG, PRG4, PRND, PRSS12, PTEN, PTGIS, RASD1, RGS5, RHPN2, SCG2, SELENOP, SLC38A3, SLC40A1, SLC7A10, SLCO2A1, SLIT2, SOX18, SPARCL1, SPIRE1, SPRY1, TBC1D9, TFPI, TGFBR2, THBS4, TIMP1, TLCD1, TMEM119, TPSAB1, TSHZ2, TSPAN7, TSPOAP1, VWF, WIPF3, ZFP36, ZNF165

Column: Supplementary_Data1.xlsx-WGCNA_Modules-pink
Genes (186): ANLN, APOBEC3B, ARL5B, ARL9, ASPM, AUNIP, AURKA, AURKB, B4GALT3, BAIAP2L2, BARD1, BIRC5, BLM, BUB1, CABYR, CBX2, CCDC34, CCNA2, CCNB1, CCNB2, CDC20, CDC25A, CDC45, CDC7, CDCA2, CDCA5, CDCA7, CDCA8, CDT1, CENPA, CENPE, CENPF, CENPM, CENPN, CENPV, CENPW, CEP55, CHAF1B, CHD7, CIRBP, CKAP2L, CKS2, CLIC3, CMSS1, CNKSR3, COCH, CRACDL, CSE1L, CST6, CTPS1, DARS2, DDIAS, DHRS11, DKC1, DLGAP5, E2F7, ECE2, ECT2, ENTREP3, EPRS1, EXO1, FANCD2, FANCE, FBXO5, FEN1, FIRRM, FLAD1, GMPS, GSTM2, GSTM3, GTPBP4, H2AX, H4C3, HDGF, HEATR1, HJURP, HLTF, HMMR, HPRT1, HROB, HSPA14, IL17RB, IL37, ISG20L2, KIF11, KIF14, KIF15, KIF20A, KIF20B, KIF23, KIF2C, KIF4A, KIFC1, KLRG2, KNTC1, KRTCAP3, LIN9, LMNB2, LRP8, MANBA, MASTL, MCM10, MCM2, MCM4, MCM5, MCM6, MCM7, MELK, MIX23, MND1, MRPL12, MSH6, MXD4, NASP, NAXE, NCAPG, NDC80, NDUFS5, NEK2, NME1, NTN1, NUDT5, NUSAP1, OIP5, PARP1, PBK, PDCD2L, PDSS1, PHF19, PHGDH, PIMREG, PKMYT1, PKP1, POGK, POLQ, POLR2F, PPAT, PRAME, PRC1, PRKDC, PRPF3, PSAT1, PSRC1, PTTG1, PUS7, RACGAP1, RCOR2, RIPPLY3, RMI2, RPF2, RPP40, RPS24, RRM1, SAAL1, SKA1, SKP2, SLC7A5, SMC4, SMIM1, SRPK1, STIL, STMN1, TAGLN2, TGIF2, TMEM97, TMPRSS3, TOMM34, TOP2A, TPX2, TRIP13, TROAP, TSPAN5, TTF2, TTK, TTLL4, UBAP2L, UBE2C, UBE2S, UBE2T, UCK2, UNG, USP1, USP13, VASH2, ZNF232, ZNF670

Column: Supplementary_Data1.xlsx-WGCNA_Modules-turquoise
Genes (776): AAMDC, ABCA7, ABCD1, ACAA2, ACADM, ACAT1, ACAT2, ACER3, ACP1, ACTB, ACTG1, ACTL6A, ACTR10, ACTR3B, ACYP2, ADAM9, ADAMTS1, ADH5, ADORA2A, ADORA2B, ADSS2, AGPAT2, AGPAT5, AGRN, AHCY, AIDA, AKIRIN1, ALDOA, ALYREF, AMD1, ANKRD33, ANKRD37, ANXA1, ANXA2, AP1S1, AP3M1, AP3S1, APBB3, APEX1, APIP, APOL2, APOO, APP, ARF4, ARID4B, ARL6IP6, ARMC10, ARMCX6, ARPC3, ARPC4, ASAP3, ASCL2, ASF1B, ASH2L, ASPH, ATAD1, ATAD2, ATF3, ATG4B, ATP13A1, ATP1A1, ATP2C1, ATP5F1A, ATP5F1C, ATP5MC2, ATP5PB, ATP5PF, ATP5PO, B2M, B3GNT2, B4GALT5, BCAP29, BCL3, BEX3, BNIP3L, BOLA3, BORCS7, BRD9, BRI3, BTBD1, BTBD3, BTF3, BTF3L4, BTG3, C12orf57, C17orf58, C1QBP, C2CD2, CA2, CACYBP, CALD1, CAMSAP2, CAMSAP3, CAPRIN1, CARS1, CASP6, CAT, CAV2, CBX6, CCDC9B, CCNC, CCNDBP1, CCNG1, CCNG2, CCT2, CCT7, CCZ1, CD151, CD58, CD9, CD99L2, CDC123, CDC5L, CDCA7L, CDCP1, CDK1, CDK5RAP2, CDKN3, CDRT4, CEP131, CFAP119, CFAP68, CHCHD2, CHD9, CHEK1, CHMP1B, CHMP2B, CHMP5, CHPF, CIAO2A, CIBAR1, CISD1, CITED2, CKS1B, CLDND2, CLIC4, CLSTN1, CMTM1, CNIH1, CNOT7, CNPY2, COASY, COBLL1, COMMD10, COMMD2, COMMD6, COMMD8, COPS4, COPS5, COX7A2, COXFA4, CPNE3, CRTAP, CRYZ, CSNK2A1, CSRP2, CTNNB1, CUL5, CXCR4, CYB5A, CYBRD1, CYCS, CYP39A1, DAD1, DCK, DCTN3, DCTN6, DCTPP1, DCUN1D5, DDX21, DEAF1, DEGS1, DEK, DENND1A, DENND1B, DGLUCY, DHRS1, DIP2C, DLD, DLGAP4, DNAJA1, DNAJB6, DOCK7, DONSON, DPAGT1, DPM1, DPY30, DSG2, DTWD1, DTX2, DTYMK, DYNC2LI1, DYNLT1, DYNLT2B, DYNLT3, DYRK1A, E2F5, EEF1A1, EEF1B2, EEF1E1, EEF1G, EEIG1, EHF, EI24, EIF1B, EIF3H, EIF4A1, EIF4E, EIF4G2, EIF4H, EIF5, ELOC, ELOVL5, EMC6, ENSA, ENY2, EPCAM, ERMP1, ERP29, ESD, ESM1, ESRP1, EXT1, EZR, FAF1, FAIM, FAM107B, FAM53B, FANCL, FBH1, FBXO32, FBXO7, FBXW7, FHOD1, FKBP1A, FLOT2, FNTA, FOCAD, FOXRED2, FRG1, FURIN, FZD1, G3BP2, GAA, GABARAPL2, GABRE, GART, GBE1, GCAT, GCLM, GCSH, GFOD1, GGH, GLRX3, GMNN, GNAQ, GNG10, GNG12, GNL3, GOLM2, GOLT1B, GPHRA, GPHRB, GTF2A2, GTF3C6, GYG1, H2AZ1, H3-5, HACD1, HAUS7, HDAC2, HENMT1, HERPUD1, HIF1A, HIKESHI, HINT1, HM13, HMGN1, HMGN2, HNRNPA0, HNRNPA1, HNRNPA1L2, HNRNPAB, HNRNPK, HSD11B1L, HSD3B7, HSP90AA1, HSPA1B, HSPA8, HSPD1, HSPH1, IAH1, IARS1, ID2, ID3, IFT27, IGFBP7, IL10RB, ILF2, IMPA2, INF2, INSIG1, INTS1, IQCN, IQGAP1, IRS2, ISCA1, ISOC1, ITFG1, ITGB1, ITGB3BP, ITM2B, ITPR3, ITPRIPL2, JAK1, KATNA1, KCTD13, KHSRP, KIF1B, KIF2A, KIF5B, KLF10, KLF4, KLF6, KLHDC4, KLHL9, KPNA2, LAGE3, LAMTOR2, LAMTOR3, LAMTOR5, LANCL1, LAPTM4B, LBR, LDHB, LETM1, LHPP, LMBR1, LMBRD1, LPCAT1, LRP3, LSM3, LSM5, LTAP1, LYPLA1, MAD2L1, MAD2L1BP, MAL2, MANSC1, MAP3K13, MAP3K20, MARCHF6, MATR3, MC1R, MCL1, ME2, MED30, MEST, METTL5, MEX3B, MGAT2, MGP, MGST1, MGST3, MICAL1, MKNK2, MMADHC, MOB4, MORF4L1, MPC1, MRPL11, MRPL13, MRPL15, MRPL21, MRPL33, MRPL39, MRPL45, MRPL51, MRPS18C, MRPS28, MRPS35, MSMO1, MT1X, MTERF3, MTFR1, MTHFD2, MTPN, MYC, MYCBP2, MYH14, MYLK, N4BP2L2, NACA, NAMPT, NAP1L1, NAP1L5, NAT10, NBN, NCK1, NCKAP1, NDFIP2, NDUFA12, NDUFAF6, NDUFB2, NDUFB3, NDUFB6, NDUFS4, NECTIN2, NET1, NFAT5, NFE2L2, NFKBIA, NGDN, NHP2, NIPSNAP2, NMB, NMD3, NME7, NNT, NOA1, NPEPL1, NPM1, NPTN, NR2F2, NRARP, NRSN2, NSA2, NUDT2, NUDT21, NUP160, OAT, ODC1, OGDH, OPN3, OSGIN2, P4HA2, PAIP2, PARP8, PCLAF, PCNA, PCNT, PDCD10, PDCD2, PDCD5, PDCD6, PDIA6, PDLIM5, PEX2, PFKFB3, PFN2, PGAM1, PGAM4, PGGHG, PGK1, PGM1, PGM3, PIEZO1, PIGF, PIGP, PIGT, PIGY, PIK3R2, PJA1, PKM, PKN1, PLCB4, PLCH2, PLD1, PLEKHB2, PLEKHF2, PLGRKT, PLIN2, PLPBP, PLS3, PLSCR4, PLXNA1, PLXNA3, PM20D2, PML, PNPLA6, PNPLA7, PODXL2, POLR2B, POP4, PPA1, PPFIA1, PPIAL4A, PPM1F, PPP1CB, PPP1R13B, PPP2R3C, PRDX2, PRDX3, PRDX4, PRIM1, PRKCD, PRMT6, PRNP, PRTFDC1, PSMA1, PSMA6, PSMC1, PSMC4, PSMD10, PSMD6, PSMD7, PSME4, PSMG1, PSMG2, PSPH, PTGR1, PTPN12, PUM3, PXMP2, QPCT, RAB11FIP3, RAB5C, RAD51C, RAP2A, RBBP4, RBBP8, RBCK1, RBIS, RBM4, RCC2, RCN2, RFC2, RFC3, RFC4, RGCC, RGPD1, RHEB, RIDA, RMDN1, RNASE4, RNF145, RNF168, RNFT1, RNPS1, RPA3, RPL10, RPL10A, RPL12, RPL13A, RPL17, RPL18, RPL18A, RPL21, RPL22, RPL23A, RPL26, RPL29, RPL3, RPL30, RPL31, RPL34, RPL35, RPL35A, RPL36AL, RPL37A, RPL39L, RPL4, RPL6, RPL7, RPL7A, RPL8, RPLP0, RPS12, RPS13, RPS15A, RPS17, RPS2, RPS21, RPS25, RPS27, RPS27A, RPS5, RPS6, RPSA, RRAGA, RRBP1, RRP7A, RSL1D1, RTCA, RTL6, RUMY1, S100A10, SACK1D, SAP30, SBDS, SCMH1, SCOC, SDCBP, SDHC, SDHD, SDSL, SEC11C, SEC23B, SEC24D, SEC61G, SELENOF, SELENON, SEMA4A, SERF1B, SESTD1, SET, SF3A3, SF3B5, SF3B6, SFMBT2, SFT2D1, SGCE, SGSH, SH3BGRL, SH3GLB2, SIL1, SLC12A2, SLC1A4, SLC25A24, SLC25A33, SLC25A5, SLC35A3, SLC39A6, SLC3A2, SLC6A8, SLC71A2, SLC9A1, SLC9D1, SMAD7, SMAGP, SMARCC1, SMIM19, SMIM26, SMIM30, SMS, SNAP23, SNRPA1, SNRPN, SNX5, SNX7, SPATA20, SPCS1, SPCS2, SPG21, SPP1, SQLE, SRC, SRGAP1, SRI, SRM, SRP9, SRSF6, SSR2, ST13, STAP2, STEAP1, STOM, SUCLA2, SUN1, SUPT5H, SYF2, SYPL1, SYT7, SYTL4, TAF2, TAGLN, TAOK1, TAPBP, TATDN1, TBCA, TBL1X, TCEA1, TCP1, TCTN3, TFB2M, TFDP1, THOC3, TIPRL, TLR5, TM2D1, TM9SF2, TMC6, TMCO1, TMED10, TMED2, TMEM123, TMEM14B, TMEM14C, TMEM175, TMEM237, TMEM38B, TMEM41A, TMPRSS13, TOMM20, TOMM5, TPD52L1, TPGS2, TPI1, TPM3, TPM4, TPRKB, TRAF2, TRIB2, TRIM38, TRMT11, TSC22D1, TSNAX, TSPAN3, TTYH3, TUBA1A, TUBA1B, TUBA1C, TUBB, TUBB4B, TUBB6, TUSC1, TUSC3, TXN, TXNDC5, TXNRD1, TYMS, UBA3, UBB, UBE2D3, UBE2E1, UBE2E3, UBE2G1, UBE2V2, UBQLN4, UCHL3, UCHL5, UCP2, UGP2, UNC13D, UQCC4, UQCR10, UQCRB, UQCRC2, UQCRFS1, VBP1, VCL, VDAC2, VEZT, VIM, VKORC1, VPS13C, VPS16, VPS25, VPS26C, VPS37B, VPS51, VWA1, WAC, WDR1, WDR12, WEE1, WFS1, WTAP, WWC3, XRCC5, YAP1, YBX1, YBX3, YEATS4, YME1L1, ZC3H15, ZFAND1, ZFP36L2, ZNF217, ZNF296, ZNF467, ZNF512, ZNF827, ZNG1E, ZNHIT3, ZWINT

Column: Supplementary_Data1.xlsx-WGCNA_Modules-yellow
Genes (478): ABI3BP, ACAP1, ACSL5, ADA, ADA2, ADAM19, ADAP1, ADGRE5, ADGRG1, ADRB2, AGAP1, AHNAK2, AIM2, AKNA, ALDH2, ALDH7A1, ALPL, ANGPTL4, ANKRD22, ANXA2R, APBB1IP, APOBEC3F, APOBEC3G, APOC1, APOE, APOL3, ARHGAP15, ARHGAP25, ARHGAP30, ARHGAP4, ARHGAP9, ARHGDIB, ARHGEF3, ARHGEF6, ARRDC2, ATF7IP2, ATP2A3, BAG3, BAIAP2L1, BAMBI, BANK1, BATF, BCL11B, BIN1, BIRC3, BNIP3, BRF2, BRSK1, BTG2, BTN3A1, BTN3A2, BTN3A3, C1orf53, C1orf74, C3, C7, CA9, CAMK1G, CASP1, CCL19, CCL21, CCL22, CCL5, CCND2, CCNY, CCR2, CCR7, CD19, CD1E, CD2, CD247, CD27, CD276, CD300LF, CD37, CD38, CD3D, CD3E, CD3G, CD40, CD48, CD52, CD53, CD6, CD69, CD7, CD79A, CD79B, CD83, CD8A, CD96, CDC42SE2, CDK12, CDR2L, CEBPA, CELF2, CELSR2, CETP, CFAP144, CH25H, CLDN12, CMTM4, CMTM8, CORO1A, COXFA4L2, CR2, CRB3, CSF3R, CSPG4, CST7, CTDSPL, CTLA4, CTSH, CTXN1, CXADR, CXCL11, CXCL13, CXCL9, CXCR3, CXCR5, CXCR6, CYBA, CYFIP2, CYTH4, CYTIP, DCAF4, DDIT4, DDR1, DEF6, DENND2D, DGKA, DHRS9, DNAJB1, DNASE1L3, DOCK10, DOCK2, DOCK8, DPCD, DPEP2, DPT, DSP, DVL3, EAF2, EFNA1, EIF4EBP1, ELF3, ELMO1, ENO1, ENPP2, EOMES, EPHB4, ERAP2, ETV4, EVI2B, EVL, FAM43A, FAT1, FBXL2, FBXO6, FCMR, FCRL3, FCRLA, FERMT3, FES, FGD2, FGD3, FGR, FKBP11, FLNB, FNBP1, FNBP1L, FYB1, FYN, GAPT, GBP2, GBP4, GBP5, GHRL, GIMAP4, GIMAP5, GIMAP7, GIMAP8, GINS2, GM2A, GMFG, GNLY, GPAA1, GPC1, GPR18, GPSM3, GRAP, GRHL2, GRTP1, GSDMD, GZMA, GZMB, GZMH, GZMK, HCLS1, HCST, HFE, HLA-DMA, HLA-DMB, HLA-DOA, HLA-DOB, HLA-DPB1, HLA-DQB2, HLA-E, HLA-F, HLA-G, HOXC13, HSH2D, ICAM2, ICAM3, ICOS, IDO1, IFFO1, IFI16, IFNG, IGFLR1, IGLL1, IGSF3, IKBKE, IKZF1, IL10RA, IL15, IL18BP, IL21R, IL23A, IL2RB, IL4R, IL7R, INPP5D, IRAG2, IRF1, IRF5, IRF6, IRF8, IRX3, IRX5, ISG20, ITGAL, ITGAX, ITGB7, ITK, ITM2A, ITM2C, JADE2, JAML, JCHAIN, JSRP1, KCTD3, KCTD5, KHDRBS3, KIAA1671, KIR2DL3, KIR2DL4, KLF2, KLHL6, KLRB1, KLRG1, KRT18, LAG3, LAMC2, LAT, LAT2, LAX1, LBH, LCP1, LDHA, LEF1, LIME1, LOC728392, LPAR5, LPXN, LRRC1, LRRFIP2, LTA, LTB, LYL1, MAL, MAP4K1, MAP7, MARVELD3, MATK, MBP, MCOLN2, MEOX1, MFNG, MICB, MLKL, MPDZ, MSN, MVP, MYO1G, MZB1, NDRG1, NELL2, NFS1, NHSL3, NIBAN2, NKG7, NOL3, NR1H3, NUPR1, P2RY10, P2RY13, P2RY8, PAPLN, PARM1, PARVG, PCED1B, PFKFB4, PIK3CD, PIK3IP1, PIM2, PIP4K2A, PLA2G4C, PLAAT4, PLAC8, PLCG2, PLCL2, PLEK, PLEKHA2, PLOD1, PLOD2, PNOC, POP5, POU2AF1, PPP1R13L, PPP1R16B, PPP1R18, PRDM1, PRF1, PRKCB, PRKCH, PROSER2, PRR36, PSMB10, PSME1, PSME2, PSORS1C1, PTGDS, PTPN6, PTPN7, PTPRCAP, PTPRF, PVRIG, PXDN, PYCARD, PYCR1, PYHIN1, RAB37, RAB8B, RAC2, RAC3, RAMP3, RAPGEFL1, RASAL3, RASGRP1, RASGRP2, RASSF2, RASSF4, RASSF5, RBP5, REC8, RENBP, RFTN1, RFX5, RGL1, RHBDF1, RHOD, RINL, RIPOR2, RNF125, RSPO3, RUNX3, SAMD3, SASH3, SDF2L1, SEL1L3, SELL, SEMA4D, SEPTIN6, SERPINB5, SERPINF2, SERPING1, SERTAD4, SH2D1A, SH2D3C, SH3BP4, SH3RF1, SHISA5, SHROOM3, SIPA1, SKAP1, SLA, SLAMF1, SLAMF6, SLC20A2, SLC2A1, SLC2A6, SLC2A8, SLCO3A1, SMAP2, SMTN, SOX4, SOX9, SP110, SP140, SPIB, SPINT1, SPOCK2, SPON2, SPR, SSR4, ST3GAL5, ST6GALNAC4, STAMBPL1, STAT1, STAT2, STAT4, STAT5A, STC2, SUSD3, SYK, SYT11, TAP1, TAP2, TAPBPL, TARP, TBC1D10C, TCIRG1, TCL1A, TENT5C, TGM2, TINF2, TLCD3A, TMEM140, TMEM156, TMEM176A, TMEM54, TNFAIP2, TNFAIP3, TNFRSF13B, TNFRSF14, TNFRSF17, TNFRSF4, TNFSF10, TOX2, TP53INP1, TPST2, TRA, TRAF3IP3, TRANK1, TRPV2, TSPAN32, TSPAN6, TSPAN9, TUBB2A, TXNIP, TYMP, UBA7, UBD, UBE2J1, UNC93B1, VAMP1, VCAM1, VEGFA, VGLL4, VNN2, VPREB3, WARS1, WAS, YEATS2, ZAP70, ZC3H12A, ZNF683

Column: Supplementary_Data2.xlsx-Table_S2-Table_S2_445_candidate_genes
Genes (440): A2ML1, ABCA8, ABCC4, ABI3BP, ABRACL, ACACB, ACTA2, ACTR3, ADAM9, ADAMTS1, ADH1A, AHNAK, AIM2, ALYREF, ANG, ANKRD22, ANLN, ANO1, AOX1, APOC1, APOO, ARL4A, ARL5B, ASPM, ATAD2, ATP1B3, AURKA, AURKB, BAMBI, BGN, BIRC5, BLM, BRI3BP, BUB1, C7, CAV1, CCDC167, CCL21, CCL5, CCNA2, CCNB1, CCNB2, CCR7, CCT6A, CCT8, CD2, CD34, CD36, CD37, CD38, CD3D, CD48, CD52, CD53, CD83, CD96, CDC123, CDC20, CDC25A, CDC45, CDC7, CDCA2, CDCA7, CDCA8, CDH5, CDK1, CDKN3, CDO1, CENPA, CENPE, CENPF, CENPN, CENPW, CEP55, CES1, CFD, CHAF1B, CHEK1, CHRNA5, CIDEC, CIRBP, CKAP2, CKAP2L, CKS1B, CKS2, CLDN11, CNN1, COL10A1, COL11A1, COL1A1, COL1A2, COL3A1, COL4A1, COL5A2, COL8A1, COLEC12, COMP, COX7B, CPE, CSE1L, CTLA4, CTPS1, CTSB, CX3CR1, CXCL11, CXCL12, CXCL13, CXCL14, CXCL9, CXCR4, CYBRD1, CYCS, CYRIB, CYTIP, DAPP1, DARS2, DCN, DCTPP1, DDX21, DLC1, DLGAP5, DMD, DNAJA1, DNALI1, DONSON, DPT, DUSP1, DUSP6, E2F5, E2F7, EBF1, ECM2, ECT2, EFEMP1, EGFLAM, EGR1, ENC1, ENPP2, EPAS1, EPCAM, ESM1, ESRP1, EVI2B, EXO1, FABP4, FAM184A, FANCD2, FAP, FEN1, FHL1, FMOD, FNDC1, FOS, FOSB, FRMD6, G0S2, GAPT, GART, GBP4, GBP5, GGH, GINS2, GJB2, GLRX3, GLT8D2, GMPS, GNG11, GOLT1B, GPX3, GPX8, GRN, GSN, GSTM2, GSTM3, GTF3C6, GTPBP4, GZMA, GZMB, GZMK, H4C15, HDGF, HIF1A, HJURP, HLA-DMB, HMMR, HPRT1, HSPA14, HSPH1, HTATIP2, ICOS, IDO1, IGFBP6, IL17RD, IL18, IL33, ILF2, IMPA2, INHBB, IRF8, IRS1, IRS2, ISG20L2, ISM1, ITGAX, ITM2A, JAM3, KCTD5, KDELR3, KIF11, KIF14, KIF15, KIF20A, KIF20B, KIF23, KIF2C, KIF4A, KLF9, KNTC1, KPNA2, LACTB, LAD1, LAMA2, LAMB2, LAMC2, LAPTM4B, LCP1, LDB2, LEP, LEPR, LIMA1, LIN9, LOX, LPXN, LRRC15, LRRC17, LRRC8B, LSM4, LYPLA1, LYVE1, MAD2L1, MAL2, MAMDC2, MASTL, MBOAT2, MCM10, MCM4, MCM6, MCM7, MCOLN2, ME1, ME2, MELK, MFAP4, MGP, MME, MMP1, MMP13, MMP3, MND1, MPDZ, MRPL13, MRPL15, MSRB3, MT1X, MTDH, MTFR1, MTHFD2, MTUS1, MYH11, MYL9, MYLK, MYO10, NCAPG, NDC80, NDUFB3, NEK2, NFAT5, NFE2L3, NTN4, NUDT5, NUSAP1, OGN, OIP5, OLFML2B, OMD, OPN3, OSGIN2, OSTC, P2RY10, P4HA1, PAMR1, PARM1, PARP1, PBK, PCDH17, PCDH18, PCNA, PDCD5, PDE5A, PDGFRA, PDGFRL, PDK4, PDLIM3, PDSS1, PGAM1, PGK1, PGM3, PGM5, PKM, PLAT, PLAU, PLAUR, PLCH1, PLEK, PLIN1, PLIN4, PLOD2, PLSCR4, PMAIP1, PNPT1, POLQ, POSTN, PPARG, PPP1R3C, PRC1, PRDX4, PRICKLE2, PRKDC, PRKX, PSAT1, PSMA3, PSMA6, PSME2, PSME4, PTTG1, RAB31, RAB5IF, RACGAP1, RAD21, RASD1, RASGRP1, RASSF2, RCC2, RFC4, RGS10, RGS5, RHBDL2, RHOB, RIPK2, RSPO3, RUMY1, SACK1D, SAP30, SASH1, SEL1L3, SELL, SEMA3E, SERPINE1, SERPING1, SETBP1, SGCE, SHCBP1, SKA1, SKP2, SLAMF6, SLC12A2, SLC25A5, SLC2A1, SLC50A1, SLC7A5, SLIT2, SLIT3, SMC4, SMOC2, SMS, SNAI2, SORBS1, SOX4, SPARCL1, SPP1, SPRY1, SPTBN1, SQLE, SRPK1, SRPX, STAT1, STC2, STEAP2, STIL, STMN1, SULF1, SVEP1, SYK, TAF2, TAGLN, TAP1, TARBP1, TBC1D9, TFB2M, TFPI, TGFBR2, THY1, TIMP3, TIPRL, TMEM14A, TMEM47, TMT1A, TNFAIP3, TNFAIP6, TNFRSF9, TOP2A, TPI1, TPPP3, TPX2, TRIP13, TSHZ2, TSPAN7, TTK, TXN, TXNIP, TYMS, UAP1, UBD, UBE2C, UBE2T, UCHL3, UCHL5, UQCRH, UQCRHL, USP14, VCAN, VNN2, VWF, WLS, WSB2, XPOT, XRCC2, ZFP36, ZNF483, ZWINT
